Source: Rummagene, which extracts columns of genes from supplementary tables. Genes are given as human symbols even where the study used another organism, and not in the table's order.

Genes (14): COX6C ERICH5 FBXO43 KCNS2 NIPAL2 POLR2K POP1 RGS22 RIDA RNF19A RPL30 SPAG1 STK3 VPS13B
Column: pone.0248342.s014.docx-0-Gene
Caption: of the 8q22.2 region were identified using UniProtKB (https://www.uniprot.org) and GeneCards (https://www.genecards.org) [31, 32] (**S5 Table**)  Functions of genes in the 8q22.2 region.(DOCX)  Click here for additional data file

Genes (18): ARID1A ATM CREBBP ELF3 EP300 ERBB2 ERBB3 FAT1 FGFR3 KDM5A KMT2A KMT2C KMT2D PIK3CA RB1 SPTAN1 STAG2 TP53
Column: pone.0248342.s016.docx-0-Mutation; pone.0248342.s015.docx-0-Mutation
Caption: et al., were chosen for comparison between AMP and NAMP groups [7] (S6 and **S7**)  Rate of mutations in AMP and NONAMP patients for RNA_Amplicon_Core.(DOCX)  Click here for additional data file

Genes (10): COX6C ERICH5 KCNS2 NIPAL2 POLR2K POP1 RIDA RPL30 SPAG1 VPS13B
Column: pone.0248342.s019.docx-0-Gene_1
Caption: using a cutoff of ≥0.5 for positive correlations, including all statistically significant negative correlations (**S10 Table**)  Spearman coefficient analysis of genes in the 8q22.2 region.(DOCX)  Click here for additional data file

Genes (10): COX6C FBXO43 KCNS2 POLR2K POP1 RGS22 RNF19A SPAG1 STK3 VPS13B
Column: pone.0248342.s019.docx-0-Gene_2

Paper: PMC7954304
